Paper: PMC9404532 (part 2 of 7)
Gene lists read by software from the paper's tables and supplementary files (Rummagene). Names were converted to human gene symbols, whatever the organism studied; row order is not kept.

Column: NIHMS1788564-supplement-Supplementary_Tables_1-8.xlsx-Supp_Table_7-2-Gene
Genes (781): ABCC3 ACSL4 ACTR5 ADNP2 AFF1 AFF4 AGPS AHDC1 AK2 AKAP1 AKAP8 ALKBH5 ANAPC4 ANKRD11 ANKRD12 ANLN ANP32E AQR ARHGAP11A ARID1A ARID1B ARID2 ARID3A ARID4A ARID4B ARID5A ARNT ASF1A ASF1B ASXL2 ATAD2 ATAD2B ATAD5 ATF1 ATF7 ATF7IP ATM ATN1 ATP13A1 ATP5MK ATP5PB ATP5PD ATRIP ATXN7 ATXN7L1 BAG1 BAHCC1 BARD1 BAZ1A BAZ2B BBX BCCIP BCL11A BCL7C BCORL1 BEND3 BLM BMS1 BOP1 BRCA1 BRCA2 BRD1 BRD10 BRD2 BRD3 BRD7 BRD8 BRD9 BRIP1 BTAF1 BUD13 BUD31 C19orf47 C1orf35 CABIN1 CACTIN CASD1 CASP8AP2 CASZ1 CBFA2T3 CBFB CBLL1 CBX4 CBX5 CBX8 CCAR1 CCDC174 CCDC77 CCNK CCNT1 CCNT2 CD248 CD2BP2 CD96 CDC23 CDCA2 CDK11B CDK2AP1 CDK7 CDK8 CDKN2AIP CDYL CEBPA CEBPB CEBPG CEBPZ CENPF CENPT CENPV CEP104 CEP43 CEPT1 CGNL1 CHAF1A CHAF1B CHD1 CHD2 CHD3 CHD4 CHD6 CHD9 CHRAC1 CIMIP2C CIZ1 CLK3 COIL COXFA4 CREB1 CREBBP CRNKL1 CSTF3 CTBP1 CTBP2 CTCF CTR9 CUX1 CWC22 CWC25 CWC27 CWF19L1 CWF19L2 DAXX DCAF13 DCLRE1A DDX20 DDX24 DDX27 DDX31 DDX49 DDX52 DDX56 DEAF1 DENND3 DGCR8 DHX16 DHX37 DHX38 DHX40 DHX8 DIAPH3 DIS3 DMAP1 DNAH10 DNAJB1 DNAJC13 DNAJC17 DNAJC9 DNTTIP2 DOCK2 DOCK8 DOT1L DPF2 DROSHA DSN1 DVL1 DVL3 E2F6 EHMT1 EHMT2 ELF2 ELP4 EME1 EMG1 EP300 EP400 EPC1 EPC2 ERCC3 ERCC4 ERCC5 ERCC6 ERCC6L2 ESCO2 ESRRA ESYT2 ETV6 EYA3 FAM32A FAM50A FAM76B FANCI FARSB FASTKD2 FBRS FDX2 FLI1 FNBP4 FOSL2 FOXJ3 FOXK1 FOXK2 FOXP1 FRG1 FXR1 GABPA GAK GATAD2A GATAD2B GFI1 GMEB2 GPATCH4 GPATCH8 GPKOW GPS2 GSE1 GTF2A1 GTF2B GTF2E1 GTF2E2 GTF2F1 GTF2F2 GTF2H1 GTF2IRD1 GTF3C1 GTF3C2 GTF3C3 GTF3C5 GTSE1 GYS1 HCFC2 HCLS1 HDAC1 HDAC2 HDAC5 HDAC9 HELLS HEXIM1 HHIP HIC1 HIRA HIRIP3 HIVEP1 HLTF HMG20A HMG20B HMGXB4 HMX3 HOMEZ HOXA10 HOXA13 IARS2 IBA57 IDH2 IK IKZF1 IKZF4 IKZF5 ILKAP INCENP ING3 INO80 INO80D INTS1 INTS10 INTS12 INTS15 INTS3 INTS4 INTS9 IRF2BP1 IRF2BP2 IRF2BPL ITGAL ITGB2 IWS1 JUNB JUND KANSL1 KANSL3 KAT7 KAT8 KDM1A KDM1B KDM2A KDM2B KDM3A KDM4B KDM5A KDM6A KDM6B KIAA1143 KIAA1958 KIF18A KIF18B KIF20B KIF22 KIF23 KIF2C KIFC1 KRI1 L3MBTL3 LARP7 LAS1L LCOR LCORL LEMD3 LENG8 LEO1 LIG3 LIN54 LIN9 LRATD1 LRIF1 LYPLA2 MACF1 MAD1L1 MAD2L2 MAFG MAK16 MAML1 MAP3K14 MAP7D3 MAX MBD1 MBD2 MBD3 MBD4 MBIP MBNL1 MBTD1 MCM10 MCM3AP MCRS1 MDN1 MECP2 MED12 MED13L MED14 MED15 MED23 MED24 MED26 MED27 MED8 MEF2A MEF2C MEF2D MEPCE METTL3 MGA MIA3 MIDEAS MIS18BP1 MLH1 MLLT1 MLLT10 MLLT6 MMS22L MNAT1 MNT MOB3A MORC2 MORC3 MPG MPHOSPH8 MPND MSANTD2 MSH3 MSL1 MSL2 MTA1 MTA2 MTCH2 MUC19 MYB MYBL2 MYSM1 NAB1 NABP2 NACC1 NBN NBPF10 NCAPD3 NCBP1 NCBP2 NCOA1 NCOA2 NCOA3 NCOA5 NCOA6 NCOR1 NCOR2 NELL2 NFATC1 NFIC NFIL3 NFIX NFRKB NGDN NIPBL NOC3L NOL10 NOL11 NOL8 NOP14 NPAT NR2C1 NR2C2 NRIP1 NSD1 NSRP1 NUCKS1 NUDT16L1 NUP107 NUP160 NUP62 NUP98 NVL NXF1 ONECUT2 ORC1 ORC3 OXNAD1 PAF1 PALB2 PAPOLG PARN PATZ1 PAXIP1 PBRM1 PBX2 PBX3 PBXIP1 PCF11 PCIF1 PDCD11 PDCD4 PDLIM1 PDS5A PDS5B PELP1 PHAX PHC2 PHC3 PHF10 PHF12 PHF14 PHF2 PHF20L1 PHF21A PHF23 PHF8 PHIP PHRF1 PIAS1 PIAS2 PIAS4 PINX1 PLRG1 PML PMS1 PNISR PNKP POGK POGZ POLA1 POLA2 POLD1 POLD3 POLE POLH POLK POLR1E POLRMT POM121C POP1 POU2F1 PPA2 PPHLN1 PPIL2 PPP1R8 PPWD1 PQBP1 PRCC PRDM15 PRDM2 PRIM2 PRP4K PRPF18 PRR12 PRSS1 PRSS3 PSMB3 PSMD8 PSME3IP1 PTPN22 PUS1 QSER1 RAC2 RAD21 RAD51AP1 RAD54L2 RAI1 RALY RANBP9 RAVER1 RB1 RBBP4 RBBP7 RBM12 RBM15 RBM15B RBM19 RBM22 RBM33 RBM4 RBM41 RBM5 RBM6 RBM7 RCC1 RCOR1 RCOR2 RCOR3 RECQL5 RESF1 REV1 REV3L REXO1 RFC1 RFX1 RFX5 RFXAP RING1 RLF RMI1 RNASEH2A RNF169 RNF2 RNF20 RNF213 RNF40 RNGTT RREB1 RRP15 RSBN1 RSBN1L RSF1 RSRC1 RSRC2 RTF1 RUNX1 RUNX2 SAMD1 SAMHD1 SAP130 SATB1 SATB2 SBNO1 SCAF1 SCAF11 SCAF4 SCAF8 SDAD1 SDHB SENP6 SENP7 SETD1A SETD1B SETD2 SETDB2 SETX SFMBT2 SFSWAP SKI SKIL SLC4A1AP SLC75A1 SLTM SLU7 SLX4 SLX4IP SLX9 SMARCA5 SMARCAD1 SMARCAL1 SMARCB1 SMARCD2 SMC1A SMC3 SMNDC1 SP1 SP100 SP2 SPCS2 SPDL1 SPI1 SPTY2D1 SRBD1 SRCAP SRFBP1 STAG1 STAG2 STAU2 STT3A STT3B SUCLG1 SUDS3 SUPT6H SUZ12 SYF2 SYMPK TADA3 TAF1 TAF2 TAF3 TAF4 TAF6 TAF7 TAF9 TAF9B TASOR2 TBC1D8 TBL2 TBL3 TCF20 TCF3 TDP1 TERF2 TET2 TEX10 TFAP4 TFDP1 TFPT THAP9 THOC7 TIMM44 TLE1 TLK1 TLK2 TMED10 TMED5 TMED9 TNRC18 TOE1 TONSL TOPBP1 TOR1AIP1 TRERF1 TRIM22 TRIM24 TRIM25 TRIM33 TRIM56 TRIP12 TRMT6 TSHZ1 TSHZ3 TTC14 UBN1 UBN2 UBTF UHRF1 UHRF2 UIMC1 UNC93B1 URB1 USF1 USP10 USP22 USP34 USP36 USP48 UTP14A UTP3 UVSSA VEZF1 VPS72 VRK1 VRK3 WAC WBP11 WBP4 WDHD1 WDR3 WDR33 WDR43 WDR70 WIZ WRN WRNIP1 WT1 WTAP XPC XRCC1 YJU2 YTHDC1 YY1 YY1AP1 ZBED4 ZBTB1 ZBTB10 ZBTB11 ZBTB12 ZBTB26 ZBTB34 ZBTB35 ZBTB37 ZBTB39 ZBTB4 ZBTB40 ZBTB7A ZBTB9 ZC3H13 ZC3H4 ZC3HC1 ZEB2 ZFC3H1 ZFPM1 ZFX ZHX1 ZHX2 ZHX3 ZKSCAN4 ZMYM1 ZMYM2 ZMYM3 ZMYM4 ZMYM5 ZMYM6 ZMYND8 ZNF12 ZNF121 ZNF143 ZNF146 ZNF148 ZNF174 ZNF184 ZNF195 ZNF207 ZNF217 ZNF24 ZNF280C ZNF280D ZNF281 ZNF292 ZNF362 ZNF384 ZNF451 ZNF512 ZNF512B ZNF516 ZNF518A ZNF532 ZNF574 ZNF592 ZNF609 ZNF618 ZNF629 ZNF644 ZNF646 ZNF652 ZNF687 ZNF746 ZNF770 ZNF780A ZNF830 ZNF865 ZNF92 ZSCAN29 ZZZ3

Column: NIHMS1788564-supplement-Supplementary_Tables_1-8.xlsx-Supp_Table_7-2-Gene_Symbol_without
Genes (842): ABCC3 ACSL4 ACTR5 ADNP2 AFF1 AFF4 AGPS AHDC1 AK2 AKAP1 AKAP8 ALKBH5 ANAPC4 ANKRD11 ANKRD12 ANLN ANP32E AQR ARHGAP11A ARID1A ARID1B ARID2 ARID3A ARID4A ARID4B ARID5A ARNT ASF1A ASF1B ASXL2 ATAD2 ATAD2B ATAD5 ATF1 ATF7 ATF7IP ATM ATN1 ATP13A1 ATP5MK ATP5PB ATP5PD ATRIP ATXN7 ATXN7L1 BAG1 BAHCC1 BARD1 BAZ1A BAZ2B BBX BCCIP BCL11A BCL7C BCL9 BCORL1 BEND3 BICRA BICRAL BLM BMS1 BOP1 BRCA1 BRCA2 BRD1 BRD10 BRD2 BRD3 BRD7 BRD8 BRD9 BRIP1 BTAF1 BUD13 BUD31 C19orf47 C1orf35 CABIN1 CACTIN CASD1 CASP8AP2 CASZ1 CBFA2T3 CBFB CBLL1 CBX4 CBX5 CBX8 CCAR1 CCDC174 CCDC77 CCNK CCNT1 CCNT2 CD248 CD2BP2 CD96 CDC23 CDCA2 CDK11B CDK2AP1 CDK7 CDK8 CDKN2AIP CDYL CEBPA CEBPB CEBPG CEBPZ CENPC CENPF CENPT CENPV CEP104 CEP43 CEPT1 CGNL1 CHAF1A CHAF1B CHD1 CHD2 CHD3 CHD4 CHD6 CHD9 CHRAC1 CIMIP2C CIZ1 CLK3 CMTR1 COIL COXFA4 CREB1 CREBBP CRNKL1 CSTF3 CTBP1 CTBP2 CTCF CTR9 CUX1 CWC22 CWC25 CWC27 CWF19L1 CWF19L2 DAXX DCAF13 DCLRE1A DDX20 DDX24 DDX27 DDX31 DDX49 DDX52 DDX56 DEAF1 DENND3 DGCR8 DHX16 DHX37 DHX38 DHX40 DHX8 DIAPH3 DIS3 DMAP1 DNAH10 DNAJB1 DNAJC13 DNAJC17 DNAJC9 DNTTIP2 DOCK2 DOCK8 DOT1L DPF2 DROSHA DSN1 DVL1 DVL3 E2F6 EFCC1 EHMT1 EHMT2 ELF2 ELOA ELOC ELP4 EME1 EMG1 EMSY EP300 EP400 EPC1 EPC2 ERCC3 ERCC4 ERCC5 ERCC6 ERCC6L2 ESCO2 ESRRA ESS2 ESYT2 ETV6 EYA3 FAM32A FAM50A FAM76B FANCI FARSB FASTKD2 FBRS FCMR FDX2 FLI1 FNBP4 FOSL2 FOXJ3 FOXK1 FOXK2 FOXP1 FRG1 FXR1 GABPA GAK GATAD2A GATAD2B GCN1 GFI1 GMEB2 GPALPP1 GPATCH11 GPATCH4 GPATCH8 GPKOW GPS2 GSE1 GTF2A1 GTF2B GTF2E1 GTF2E2 GTF2F1 GTF2F2 GTF2H1 GTF2IRD1 GTF3C1 GTF3C2 GTF3C3 GTF3C5 GTSE1 GYS1 HACD3 HASPIN HCFC2 HCLS1 HDAC1 HDAC2 HDAC5 HDAC9 HELLS HEXIM1 HHIP HIC1 HIRA HIRIP3 HIVEP1 HLTF HMG20A HMG20B HMGXB4 HMX3 HNRNPLL HOMEZ HOXA10 HOXA13 IARS2 IBA57 ICE1 ICE2 IDH2 IK IKZF1 IKZF4 IKZF5 ILKAP INCENP ING3 INO80 INO80D INTS1 INTS10 INTS12 INTS13 INTS15 INTS3 INTS4 INTS9 IRF2BP1 IRF2BP2 IRF2BPL ISY1-RAB43 ITGAL ITGB2 IWS1 JADE3 JUNB JUND KANSL1 KANSL3 KAT7 KAT8 KDM1A KDM1B KDM2A KDM2B KDM3A KDM4B KDM5A KDM6A KDM6B KIAA1143 KIAA1958 KIF18A KIF18B KIF20B KIF22 KIF23 KIF2C KIFC1 KMT2A KMT2B KMT2C KMT2D KMT5B KNL1 KNOP1 KRI1 L3MBTL3 LARP7 LAS1L LCOR LCORL LEMD3 LENG8 LEO1 LIG3 LIN54 LIN9 LRATD1 LRIF1 LYPLA2 MACF1 MAD1L1 MAD2L2 MAFG MAK16 MAML1 MAP3K14 MAP7D3 MARF1 MAX MBD1 MBD2 MBD3 MBD4 MBIP MBNL1 MBTD1 MCM10 MCM3AP MCRS1 MDN1 MECP2 MED12 MED13L MED14 MED15 MED23 MED24 MED26 MED27 MED8 MEF2A MEF2C MEF2D MEPCE METTL3 MGA MIA3 MIDEAS MIS18BP1 MLH1 MLLT1 MLLT10 MLLT6 MMS22L MNAT1 MNT MOB3A MORC2 MORC3 MPG MPHOSPH8 MPND MRE11 MSANTD2 MSH3 MSL1 MSL2 MTA1 MTA2 MTCH2 MUC19 MYB MYBL2 MYSM1 NAB1 NABP2 NACC1 NBN NBPF10 NCAPD3 NCBP1 NCBP2 NCBP3 NCOA1 NCOA2 NCOA3 NCOA5 NCOA6 NCOR1 NCOR2 NELFA NELFB NELFCD NELL2 NFATC1 NFIC NFIL3 NFIX NFRKB NGDN NIFK NIPBL NOC3L NOL10 NOL11 NOL8 NOP14 NPAT NR2C1 NR2C2 NRIP1 NSD1 NSD2 NSD3 NSRP1 NUCKS1 NUDT16L1 NUP107 NUP160 NUP62 NUP98 NVL NXF1 ONECUT2 ORC1 ORC3 OXNAD1 PAF1 PALB2 PAPOLG PARN PATZ1 PAXBP1 PAXIP1 PBRM1 PBX2 PBX3 PBXIP1 PCF11 PCIF1 PDCD11 PDCD4 PDLIM1 PDS5A PDS5B PELP1 PET117 PHAX PHC2 PHC3 PHF10 PHF12 PHF14 PHF2 PHF20L1 PHF21A PHF23 PHF8 PHIP PHRF1 PIAS1 PIAS2 PIAS3 PIAS4 PINX1 PLRG1 PML PMS1 PMS2 PNISR PNKP POGK POGZ POLA1 POLA2 POLD1 POLD3 POLE POLH POLK POLR1E POLR3C POLRMT POM121C POP1 POU2F1 PPA2 PPHLN1 PPIL2 PPP1R8 PPP4R3A PPP4R3B PPWD1 PQBP1 PRCC PRDM15 PRDM2 PRIM2 PRP4K PRPF18 PRR12 PRSS1 PRSS3 PSMB3 PSMD8 PSME3IP1 PTPN22 PUS1 PWP2 QSER1 RAC2 RACK1 RAD21 RAD51AP1 RAD54L2 RAI1 RALY RANBP9 RAVER1 RB1 RBBP4 RBBP7 RBM12 RBM15 RBM15B RBM19 RBM22 RBM33 RBM4 RBM41 RBM5 RBM6 RBM7 RCC1 RCOR1 RCOR2 RCOR3 RECQL5 RESF1 REV1 REV3L REXO1 RFC1 RFX1 RFX5 RFXAP RING1 RLF RMI1 RNASEH2A RNF169 RNF2 RNF20 RNF213 RNF40 RNGTT RREB1 RRP15 RSBN1 RSBN1L RSF1 RSRC1 RSRC2 RTCB RTF1 RUNX1 RUNX2 SAMD1 SAMHD1 SAP130 SATB1 SATB2 SBNO1 SCAF1 SCAF11 SCAF4 SCAF8 SDAD1 SDHB SENP6 SENP7 SETD1A SETD1B SETD2 SETDB2 SETX SF3B6 SFMBT2 SFSWAP SGO2 SKI SKIL SLC4A1AP SLC75A1 SLF2 SLTM SLU7 SLX4 SLX4IP SLX9 SMARCA5 SMARCAD1 SMARCAL1 SMARCB1 SMARCD2 SMC1A SMC3 SMNDC1 SNU13 SP1 SP100 SP2 SPCS2 SPDL1 SPI1 SPTY2D1 SQOR SRBD1 SRCAP SRFBP1 SRPRA STAG1 STAG2 STAU2 STT3A STT3B SUCLG1 SUDS3 SUPT20H SUPT6H SUZ12 SYF2 SYMPK TADA3 TAF1 TAF2 TAF3 TAF4 TAF6 TAF7 TAF9 TAF9B TASOR2 TBC1D8 TBL2 TBL3 TCF20 TCF3 TDP1 TERF2 TET2 TEX10 TFAP4 TFDP1 TFPT THAP9 THOC7 TIMM44 TLE1 TLK1 TLK2 TMED10 TMED5 TMED9 TNRC18 TOE1 TONSL TOPBP1 TOR1AIP1 TRERF1 TRIM22 TRIM24 TRIM25 TRIM33 TRIM56 TRIP12 TRMT6 TSHZ1 TSHZ3 TTC14 UBN1 UBN2 UBTF UHRF1 UHRF2 UIMC1 UNC93B1 URB1 USF1 USP10 USP22 USP34 USP36 USP48 UTP14A UTP3 UVSSA VEZF1 VIRMA VPS72 VRK1 VRK3 WAC WAPL WBP11 WBP4 WDHD1 WDR3 WDR33 WDR43 WDR70 WIZ WRN WRNIP1 WT1 WTAP XPC XRCC1 YJU2 YTHDC1 YY1 YY1AP1 ZBED4 ZBTB1 ZBTB10 ZBTB11 ZBTB12 ZBTB14 ZBTB21 ZBTB26 ZBTB34 ZBTB35 ZBTB37 ZBTB39 ZBTB4 ZBTB40 ZBTB7A ZBTB9 ZC3H13 ZC3H4 ZC3HC1 ZEB2 ZFC3H1 ZFPM1 ZFX ZHX1 ZHX2 ZHX3 ZKSCAN4 ZMYM1 ZMYM2 ZMYM3 ZMYM4 ZMYM5 ZMYM6 ZMYND8 ZNF106 ZNF12 ZNF121 ZNF143 ZNF146 ZNF148 ZNF174 ZNF184 ZNF195 ZNF207 ZNF217 ZNF24 ZNF280C ZNF280D ZNF281 ZNF292 ZNF362 ZNF384 ZNF451 ZNF512 ZNF512B ZNF516 ZNF518A ZNF532 ZNF574 ZNF592 ZNF609 ZNF618 ZNF629 ZNF644 ZNF646 ZNF652 ZNF687 ZNF746 ZNF770 ZNF780A ZNF830 ZNF865 ZNF92 ZSCAN26 ZSCAN29 ZZZ3

Column: NIHMS1788564-supplement-Supplementary_Tables_1-8.xlsx-Supp_Table_7-3-Unnamed_0
Genes (1330): ABCC3 ABCD3 ACACA ACACB ACAT1 ACIN1 ACSL4 ACTA1 ACTB ACTR5 ADAR ADNP ADNP2 AFF1 AFF4 AGPS AHCTF1 AHDC1 AHNAK AK2 AKAP1 AKAP8 ALDH18A1 ALKBH5 ALYREF ANAPC4 ANKRD11 ANKRD12 ANLN ANP32E API5 AQR ARGLU1 ARHGAP11A ARID1A ARID1B ARID2 ARID3A ARID3B ARID4A ARID4B ARID5A ARL6IP4 ARNT ASF1A ASF1B ASXL2 ATAD2 ATAD2B ATAD5 ATF1 ATF7 ATF7IP ATM ATN1 ATP13A1 ATP1A1 ATP2A2 ATP5F1A ATP5F1B ATP5MK ATP5PB ATP5PD ATP5PO ATRIP ATRX ATXN7 ATXN7L1 BAG1 BAHCC1 BARD1 BAZ1A BAZ1B BAZ2A BAZ2B BBX BCCIP BCL11A BCL7C BCL9 BCLAF1 BCORL1 BEND3 BICRA BICRAL BLM BMS1 BOD1L1 BOP1 BPTF BRCA1 BRCA2 BRD1 BRD10 BRD2 BRD3 BRD4 BRD7 BRD8 BRD9 BRIP1 BRIX1 BTAF1 BUB3 BUD13 BUD31 CABIN1 CACTIN CALM3 CANX CASD1 CASP8AP2 CASZ1 CBFA2T3 CBFB CBLL1 CBX3 CBX4 CBX5 CBX8 CCAR1 CCAR2 CCDC174 CCDC77 CCNK CCNT1 CCNT2 CCT5 CCT6A CCT8 CD248 CD2BP2 CD96 CDC23 CDC5L CDC73 CDCA2 CDK11B CDK12 CDK13 CDK2AP1 CDK7 CDK8 CDK9 CDKN2AIP CDYL CEBPA CEBPB CEBPG CEBPZ CENPC CENPF CENPT CENPV CEP104 CEP170 CEP43 CEPT1 CFL1 CGNL1 CHAF1A CHAF1B CHAMP1 CHD1 CHD2 CHD3 CHD4 CHD5 CHD6 CHD7 CHD8 CHD9 CHERP CHRAC1 CIC CIZ1 CLK3 CLTC CMTR1 COIL COPA COPB1 COPG2 CORO1B COXFA4 CPSF2 CPSF3 CPSF6 CPSF7 CREB1 CREBBP CRKL CRNKL1 CSTF2 CSTF2T CSTF3 CTBP1 CTBP2 CTCF CTR9 CUL4B CUX1 CWC15 CWC22 CWC25 CWC27 CWF19L1 CWF19L2 DAXX DAZAP1 DCAF13 DCD DCLRE1A DDX1 DDX10 DDX17 DDX18 DDX20 DDX21 DDX23 DDX24 DDX27 DDX31 DDX39A DDX39B DDX3X DDX3Y DDX41 DDX42 DDX46 DDX49 DDX5 DDX50 DDX52 DDX54 DDX56 DEAF1 DEK DENND3 DGCR8 DHX15 DHX16 DHX37 DHX38 DHX40 DHX8 DHX9 DIAPH3 DIDO1 DIS3 DKC1 DMAP1 DNAH10 DNAJA1 DNAJB1 DNAJC13 DNAJC17 DNAJC8 DNAJC9 DNMT1 DNTTIP2 DOCK2 DOCK8 DOT1L DPF2 DPY30 DROSHA DSN1 DVL1 DVL2 DVL3 DYNLL1 E2F6 EDC4 EEF1A1 EEF1D EEF2 EFCC1 EHMT1 EHMT2 EIF3A EIF4A1 EIF4A3 EIF4B EIF4G1 EIF4H ELAVL1 ELF1 ELF2 ELOA ELOC ELP4 EME1 EMG1 ENO1 EP300 EP400 EPB41L3 EPC1 EPC2 EPS15L1 ERCC3 ERCC4 ERCC5 ERCC6 ERCC6L2 ERH ESCO2 ESF1 ESRRA ESS2 ESYT1 ESYT2 ETV6 EWSR1 EXOSC10 EXOSC9 EYA3 FAM32A FAM50A FAM76B FANCI FARSB FASN FASTKD2 FBL FBRS FCMR FDX2 FEN1 FIP1L1 FLI1 FLNA FLNC FNBP4 FOSL2 FOXJ3 FOXK1 FOXK2 FOXP1 FRG1 FTSJ3 FUBP1 FUBP3 FUS FXR1 GABPA GAK GAPDH GATAD2A GATAD2B GCN1 GEMIN5 GFI1 GIGYF2 GLYR1 GMEB2 GMPS GNL2 GNL3 GPALPP1 GPATCH1 GPATCH11 GPATCH4 GPATCH8 GPKOW GPS2 GSE1 GTF2A1 GTF2B GTF2E1 GTF2E2 GTF2F1 GTF2F2 GTF2H1 GTF2I GTF2IRD1 GTF3C1 GTF3C2 GTF3C3 GTF3C4 GTF3C5 GTPBP4 GTSE1 GYS1 H1-2 H1-4 H1-5 H2AC20 H2AZ2 H2BC18 H2BC21 H3-3A H4C1 HACD3 HASPIN HAT1 HCFC1 HCFC2 HCLS1 HDAC1 HDAC2 HDAC5 HDAC9 HDGFL2 HDLBP HEATR1 HELLS HEXIM1 HHIP HIC1 HIRA HIRIP3 HIVEP1 HLTF HMG20A HMG20B HMGA1 HMGB1 HMGB2 HMGXB4 HMX3 HNRNPA0 HNRNPA1 HNRNPA2B1 HNRNPA3 HNRNPAB HNRNPC HNRNPD HNRNPDL HNRNPF HNRNPH1 HNRNPH2 HNRNPK HNRNPL HNRNPLL HNRNPM HNRNPR HNRNPU HNRNPUL1 HOMEZ HOXA10 HOXA13 HP1BP3 HSP90AB1 HSP90B1 HSPA8 HSPA9 HSPD1 HSPH1 HTATSF1 HUWE1 IARS2 IBA57 ICE1 ICE2 IDH2 IFI16 IGF2BP3 IK IKZF1 IKZF4 IKZF5 ILF3 ILKAP INCENP ING3 INO80 INO80D INTS1 INTS10 INTS12 INTS13 INTS3 INTS4 INTS9 IPO7 IPO8 IRF2BP1 IRF2BP2 IRF2BPL ISY1-RAB43 ITGAL ITGB2 IWS1 JADE3 JMJD1C JUNB JUND JUP KANSL1 KANSL3 KAT7 KAT8 KDM1A KDM1B KDM2A KDM2B KDM3A KDM3B KDM4B KDM5A KDM6A KDM6B KEAP1 KHDRBS1 KHSRP KIAA1143 KIAA1958 KIF18A KIF18B KIF20B KIF22 KIF23 KIF2C KIF4A KIFC1 KMT2A KMT2B KMT2C KMT2D KMT5B KNL1 KRI1 KRT1 KRT10 KRT14 KRT2 KRT5 KRT9 L3MBTL3 LARP1 LARP7 LAS1L LBR LCOR LCORL LCP1 LEMD3 LENG8 LEO1 LGALS1 LIG3 LIN54 LIN9 LMNA LMNB1 LONP1 LRATD1 LRIF1 LRPPRC LUC7L2 LUC7L3 LYPLA2 MACF1 MACROH2A1 MAD1L1 MAD2L2 MAFG MAK16 MAML1 MAP3K14 MAP4 MAP7D3 MARF1 MATR3 MAX MBD1 MBD2 MBD3 MBD4 MBIP MBNL1 MBTD1 MCCC1 MCCC2 MCM10 MCM2 MCM3 MCM3AP MCM4 MCM5 MCM6 MCM7 MCRS1 MDC1 MDN1 MECP2 MED1 MED12 MED13L MED14 MED15 MED23 MED24 MED26 MED27 MED8 MEF2A MEF2C MEF2D MEPCE METTL3 MFAP1 MGA MIA3 MIDEAS MIS18BP1 MKI67 MLH1 MLLT1 MLLT10 MLLT6 MMS22L MNAT1 MNT MOB3A MORC2 MORC3 MPG MPHOSPH8 MPND MRE11 MRTFB MSANTD2 MSH2 MSH3 MSH6 MSL1 MSL2 MTA1 MTA2 MTCH2 MTREX MUC19 MYB MYBBP1A MYBL2 MYH9 MYO1G MYSM1 NAB1 NABP2 NACC1 NASP NAT10 NBN NBPF10 NCAPD3 NCAPH NCBP1 NCBP2 NCOA1 NCOA2 NCOA3 NCOA5 NCOA6 NCOR1 NCOR2 NELFA NELFB NELFCD NELFE NELL2 NFATC1 NFIC NFIL3 NFIX NFRKB NGDN NIFK NIPBL NKRF NOC3L NOL10 NOL11 NOL6 NOL8 NOLC1 NONO NOP14 NOP2 NOP56 NOP58 NPAT NPM1 NPM3 NR2C1 NR2C2 NRIP1 NSD1 NSD2 NSD3 NSRP1 NUCKS1 NUCLEOLIN NUDT16L1 NUDT21 NUMA1 NUP107 NUP133 NUP153 NUP155 NUP160 NUP205 NUP214 NUP50 NUP62 NUP88 NUP93 NUP98 NVL NXF1 OGT ONECUT2 ORC1 ORC2 ORC3 OXNAD1 PABPN1 PAF1 PALB2 PAPOLA PAPOLG PARN PARP1 PATZ1 PAXBP1 PAXIP1 PBRM1 PBX2 PBX3 PBXIP1 PC PCBP1 PCBP2 PCCA PCCB PCF11 PCIF1 PCM1 PCMT1 PCNP PDCD11 PDCD4 PDLIM1 PDS5A PDS5B PELP1 PES1 PET117 PFAS PHAX PHB1 PHC2 PHC3 PHF10 PHF12 PHF14 PHF2 PHF20L1 PHF21A PHF23 PHF3 PHF6 PHF8 PHIP PHRF1 PIAS1 PIAS2 PIAS3 PIAS4 PINX1 PKM PLEC PLRG1 PML PMS1 PMS2 PNISR PNKP PNN POGK POGZ POLA1 POLA2 POLD1 POLD3 POLDIP3 POLE POLH POLK POLR1E POLR2A POLR3C POLRMT POM121C POP1 POU2F1 PPA2 PPHLN1 PPIL2 PPIL4 PPP1CA PPP1R10 PPP1R8 PPP2R2A PPP4R3A PPP4R3B PPWD1 PQBP1 PRCC PRDM15 PRDM2 PRDX3 PRIM2 PRKDC PRP4K PRPF18 PRPF19 PRPF3 PRPF31 PRPF4 PRPF40A PRPF6 PRPF8 PRR12 PRRC2A PRRC2C PRSS1 PRSS3 PSIP1 PSMB3 PSMD8 PSME3 PSME3IP1 PSPC1 PTBP1 PTPN22 PUF60 PUS1 PWP2 QSER1 RAC2 RACK1 RAD21 RAD50 RAD51AP1 RAD54L2 RAI1 RALY RAN RANBP2 RANBP3 RANBP9 RANGAP1 RAVER1 RB1 RBBP4 RBBP6 RBBP7 RBM10 RBM12 RBM14 RBM15 RBM15B RBM17 RBM19 RBM22 RBM25 RBM26 RBM27 RBM28 RBM33 RBM39 RBM4 RBM41 RBM5 RBM6 RBM7 RBMX RCC1 RCC2 RCOR1 RCOR2 RCOR3 RECQL5 RESF1 REV1 REV3L REXO1 RFC1 RFC4 RFX1 RFX5 RFXAP RIF1 RING1 RLF RMI1 RNASEH2A RNF169 RNF2 RNF20 RNF213 RNF40 RNGTT RNPS1 RPA1 RPL10 RPL11 RPL13 RPL14 RPL15 RPL17 RPL18A RPL21 RPL22 RPL23 RPL24 RPL27A RPL29 RPL3 RPL34 RPL38 RPL4 RPL6 RPL7A RPL8 RPL9 RPN1 RPN2 RPRD2 RPS11 RPS12 RPS14 RPS15A RPS16 RPS2 RPS20 RPS23 RPS26 RPS27L RPS28 RPS3 RPS3A RPS4X RPS6 RPS8 RPS9 RREB1 RRP15 RRP1B RSBN1 RSBN1L RSF1 RSL1D1 RSRC1 RSRC2 RTF1 RTN4 RUNX1 RUNX2 RUVBL1 RUVBL2 SAFB SAFB2 SAMD1 SAMHD1 SAP130 SAP30BP SARNP SART1 SART3 SATB1 SATB2 SBNO1 SCAF1 SCAF11 SCAF4 SCAF8 SCML2 SDAD1 SDHA SDHB SEC61B SENP6 SENP7 SERBP1 SET SETD1A SETD1B SETD2 SETDB2 SETX SF1 SF3A1 SF3A3 SF3B1 SF3B2 SF3B3 SF3B4 SF3B6 SFMBT2 SFPQ SFSWAP SGO2 SIN3A SIN3B SKI SKIL SLC25A3 SLC25A5 SLC25A6 SLC4A1AP SLC75A1 SLF2 SLTM SLU7 SLX4 SLX4IP SLX9 SMARCA2 SMARCA4 SMARCA5 SMARCAD1 SMARCAL1 SMARCB1 SMARCC1 SMARCC2 SMARCD2 SMARCE1 SMC1A SMC2 SMC3 SMC4 SMCHD1 SMNDC1 SNRNP200 SNRNP40 SNRNP70 SNRPA1 SNRPC SNRPD3 SNRPE SNU13 SNW1 SON SP1 SP100 SP2 SPCS2 SPDL1 SPEN SPI1 SPTY2D1 SQOR SRBD1 SRCAP SREK1 SRFBP1 SRP14 SRP68 SRP9 SRPRA SRRM1 SRRM2 SRRT SRSF10 SRSF11 SRSF3 SRSF5 SRSF6 SRSF7 SRSF9 SSB SSR4 SSRP1 STAG1 STAG2 STAT3 STAU2 STK38 STT3A STT3B SUB1 SUCLG1 SUDS3 SUGP1 SUGP2 SUGT1 SUPT16H SUPT20H SUPT5H SUPT6H SURF4 SUZ12 SYF2 SYMPK SYNCRIP TADA3 TAF1 TAF15 TAF2 TAF3 TAF4 TAF6 TAF7 TAF9 TAF9B TAGLN2 TARDBP TASOR TASOR2 TBC1D8 TBL2 TBL3 TCERG1 TCF20 TCF3 TCOF1 TCP1 TDP1 TERF2 TET2 TEX10 TFAP4 TFDP1 TFIP11 TFPT THAP9 THOC2 THOC7 THRAP3 TIMM44 TIMM50 TIPRL TLE1 TLK1 TLK2 TLN1 TMED10 TMED5 TMED9 TMEM33 TMPO TNRC18 TOE1 TONSL TOP1 TOP2A TOP2B TOPBP1 TOR1AIP1 TOX4 TP53BP1 TPR TPX2 TRAP1 TRERF1 TRIM22 TRIM24 TRIM25 TRIM28 TRIM33 TRIM56 TRIP12 TRMT1L TRMT6 TSHZ1 TSHZ3 TSR1 TTC14 TUBA1B TUBB TUFM TXN TXNL1 U2AF1 U2AF2 U2SURP UBA52 UBN1 UBN2 UBTF UHRF1 UHRF2 UIMC1 UNC93B1 UQCRC1 UQCRC2 URB1 USF1 USP10 USP15 USP22 USP34 USP36 USP48 USP7 UTP14A UTP3 UVSSA VARS1 VCPIP1 VDAC2 VDAC3 VEZF1 VIM VIRMA VPS72 VRK1 VRK3 WAC WAPL WBP11 WBP4 WDHD1 WDR18 WDR3 WDR33 WDR36 WDR43 WDR70 WIZ WRN WRNIP1 WT1 WTAP WWOX XAB2 XPC XRCC1 XRCC5 XRCC6 XRN1 XRN2 YEATS2 YJU2 YLPM1 YTHDC1 YY1 YY1AP1 ZBED4 ZBTB1 ZBTB10 ZBTB11 ZBTB12 ZBTB14 ZBTB21 ZBTB26 ZBTB33 ZBTB34 ZBTB35 ZBTB37 ZBTB39 ZBTB4 ZBTB40 ZBTB44 ZBTB7A ZBTB9 ZC3H11A ZC3H13 ZC3H14 ZC3H4 ZC3HAV1 ZC3HC1 ZCCHC8 ZEB2 ZFC3H1 ZFPM1 ZFR ZFX ZHX1 ZHX2 ZHX3 ZKSCAN4 ZMYM1 ZMYM2 ZMYM3 ZMYM4 ZMYM5 ZMYM6 ZMYND8 ZNF106 ZNF12 ZNF121 ZNF143 ZNF146 ZNF148 ZNF174 ZNF184 ZNF195 ZNF207 ZNF217 ZNF24 ZNF280C ZNF280D ZNF281 ZNF292 ZNF318 ZNF326 ZNF362 ZNF384 ZNF451 ZNF512 ZNF512B ZNF516 ZNF518A ZNF532 ZNF574 ZNF592 ZNF609 ZNF618 ZNF629 ZNF638 ZNF644 ZNF646 ZNF652 ZNF687 ZNF746 ZNF770 ZNF780A ZNF830 ZNF865 ZNF92 ZRANB2 ZSCAN26 ZSCAN29 ZZZ3

Column: NIHMS1788564-supplement-Supplementary_Tables_1-8.xlsx-Supp_Table_7-3-Unnamed_1
Genes (1296): ABCC3 ABCD3 ACACA ACACB ACAT1 ACIN1 ACSL4 ACTA1 ACTB ACTR5 ADAR ADNP ADNP2 AFF1 AFF4 AGPS AHCTF1 AHDC1 AHNAK AK2 AKAP1 AKAP8 ALDH18A1 ALKBH5 ALYREF ANAPC4 ANKRD11 ANKRD12 ANLN ANP32E API5 AQR ARGLU1 ARHGAP11A ARID1A ARID1B ARID2 ARID3A ARID3B ARID4A ARID4B ARID5A ARL6IP4 ARNT ASF1A ASF1B ASXL2 ATAD2 ATAD2B ATAD5 ATF1 ATF7 ATF7IP ATM ATN1 ATP13A1 ATP1A1 ATP2A2 ATP5F1A ATP5F1B ATP5MK ATP5PB ATP5PD ATP5PO ATRIP ATRX ATXN7 ATXN7L1 BAG1 BAHCC1 BARD1 BAZ1A BAZ1B BAZ2A BAZ2B BBX BCCIP BCL11A BCL7C BCL9 BCLAF1 BCORL1 BEND3 BLM BMS1 BOD1L1 BOP1 BPTF BRCA1 BRCA2 BRD1 BRD10 BRD2 BRD3 BRD4 BRD7 BRD8 BRD9 BRIP1 BRIX1 BTAF1 BUB3 BUD13 BUD31 CABIN1 CACTIN CALM3 CANX CASD1 CASP8AP2 CASZ1 CBFA2T3 CBFB CBLL1 CBX3 CBX4 CBX5 CBX8 CCAR1 CCAR2 CCDC174 CCDC77 CCNK CCNT1 CCNT2 CCT5 CCT6A CCT8 CD248 CD2BP2 CD96 CDC23 CDC5L CDC73 CDCA2 CDK11B CDK12 CDK13 CDK2AP1 CDK7 CDK8 CDK9 CDKN2AIP CDYL CEBPA CEBPB CEBPG CEBPZ CENPC CENPF CENPT CENPV CEP104 CEP170 CEP43 CEPT1 CFL1 CGNL1 CHAF1A CHAF1B CHAMP1 CHD1 CHD2 CHD3 CHD4 CHD5 CHD6 CHD7 CHD8 CHD9 CHERP CHRAC1 CIC CIZ1 CLK3 CLTC CMTR1 COIL COPA COPB1 COPG2 CORO1B COXFA4 CPSF2 CPSF3 CPSF6 CPSF7 CREB1 CREBBP CRKL CRNKL1 CSTF2 CSTF2T CSTF3 CTBP1 CTBP2 CTCF CTR9 CUL4B CUX1 CWC15 CWC22 CWC25 CWC27 CWF19L1 CWF19L2 DAXX DAZAP1 DCAF13 DCD DCLRE1A DDX1 DDX10 DDX17 DDX18 DDX20 DDX21 DDX23 DDX24 DDX27 DDX31 DDX39A DDX39B DDX3X DDX3Y DDX41 DDX42 DDX46 DDX49 DDX5 DDX50 DDX52 DDX54 DDX56 DEAF1 DEK DENND3 DGCR8 DHX15 DHX16 DHX37 DHX38 DHX40 DHX8 DHX9 DIAPH3 DIDO1 DIS3 DKC1 DMAP1 DNAH10 DNAJA1 DNAJB1 DNAJC13 DNAJC17 DNAJC8 DNAJC9 DNMT1 DNTTIP2 DOCK2 DOCK8 DOT1L DPF2 DPY30 DROSHA DSN1 DVL1 DVL2 DVL3 DYNLL1 E2F6 EDC4 EEF1A1 EEF1D EEF2 EHMT1 EHMT2 EIF3A EIF4A1 EIF4A3 EIF4B EIF4G1 EIF4H ELAVL1 ELF1 ELF2 ELOA ELP4 EME1 EMG1 ENO1 EP300 EP400 EPB41L3 EPC1 EPC2 EPS15L1 ERCC3 ERCC4 ERCC5 ERCC6 ERCC6L2 ERH ESCO2 ESF1 ESRRA ESS2 ESYT1 ESYT2 ETV6 EWSR1 EXOSC10 EXOSC9 EYA3 FAM32A FAM50A FAM76B FANCI FARSB FASN FASTKD2 FBL FBRS FEN1 FIP1L1 FLI1 FLNA FLNC FNBP4 FOSL2 FOXJ3 FOXK1 FOXK2 FOXP1 FRG1 FTSJ3 FUBP1 FUBP3 FUS FXR1 GABPA GAK GAPDH GATAD2A GATAD2B GEMIN5 GFI1 GIGYF2 GLYR1 GMEB2 GMPS GNL2 GNL3 GPALPP1 GPATCH1 GPATCH4 GPATCH8 GPKOW GPS2 GSE1 GTF2A1 GTF2B GTF2E1 GTF2E2 GTF2F1 GTF2F2 GTF2H1 GTF2I GTF2IRD1 GTF3C1 GTF3C2 GTF3C3 GTF3C4 GTF3C5 GTPBP4 GTSE1 GYS1 H1-2 H1-4 H1-5 H2AC20 H2AZ2 H2BC18 H2BC21 H3-3A H4C1 HASPIN HAT1 HCFC1 HCFC2 HCLS1 HDAC1 HDAC2 HDAC5 HDAC9 HDGFL2 HDLBP HEATR1 HELLS HEXIM1 HHIP HIC1 HIRA HIRIP3 HIVEP1 HLTF HMG20A HMG20B HMGA1 HMGB1 HMGB2 HMGXB4 HMX3 HNRNPA0 HNRNPA1 HNRNPA2B1 HNRNPA3 HNRNPAB HNRNPC HNRNPD HNRNPDL HNRNPF HNRNPH1 HNRNPH2 HNRNPK HNRNPL HNRNPLL HNRNPM HNRNPR HNRNPU HNRNPUL1 HOMEZ HOXA10 HOXA13 HP1BP3 HSP90AB1 HSP90B1 HSPA8 HSPA9 HSPD1 HSPH1 HTATSF1 HUWE1 IARS2 IBA57 IDH2 IFI16 IGF2BP3 IK IKZF1 IKZF4 IKZF5 ILF3 ILKAP INCENP ING3 INO80 INO80D INTS1 INTS10 INTS12 INTS3 INTS4 INTS9 IPO7 IPO8 IRF2BP1 IRF2BP2 IRF2BPL ITGAL ITGB2 IWS1 JMJD1C JUNB JUND JUP KANSL1 KANSL3 KAT7 KAT8 KDM1A KDM1B KDM2A KDM2B KDM3A KDM3B KDM4B KDM5A KDM6A KDM6B KEAP1 KHDRBS1 KHSRP KIAA1143 KIAA1958 KIF18A KIF18B KIF20B KIF22 KIF23 KIF2C KIF4A KIFC1 KMT2A KMT2B KMT2C KMT2D KRI1 KRT1 KRT10 KRT14 KRT2 KRT5 KRT9 L3MBTL3 LARP1 LARP7 LAS1L LBR LCOR LCORL LCP1 LEMD3 LENG8 LEO1 LGALS1 LIG3 LIN54 LIN9 LMNA LMNB1 LONP1 LRATD1 LRIF1 LRPPRC LUC7L2 LUC7L3 LYPLA2 MACF1 MACROH2A1 MAD1L1 MAD2L2 MAFG MAK16 MAML1 MAP3K14 MAP4 MAP7D3 MATR3 MAX MBD1 MBD2 MBD3 MBD4 MBIP MBNL1 MBTD1 MCCC1 MCCC2 MCM10 MCM2 MCM3 MCM3AP MCM4 MCM5 MCM6 MCM7 MCRS1 MDC1 MDN1 MECP2 MED1 MED12 MED13L MED14 MED15 MED23 MED24 MED26 MED27 MED8 MEF2A MEF2C MEF2D MEPCE METTL3 MFAP1 MGA MIA3 MIDEAS MIS18BP1 MKI67 MLH1 MLLT1 MLLT10 MLLT6 MMS22L MNAT1 MNT MOB3A MORC2 MORC3 MPG MPHOSPH8 MPND MRTFB MSANTD2 MSH2 MSH3 MSH6 MSL1 MSL2 MTA1 MTA2 MTCH2 MTREX MUC19 MYB MYBBP1A MYBL2 MYH9 MYO1G MYSM1 NAB1 NABP2 NACC1 NASP NAT10 NBN NBPF10 NCAPD3 NCAPH NCBP1 NCBP2 NCOA1 NCOA2 NCOA3 NCOA5 NCOA6 NCOR1 NCOR2 NELFA NELFCD NELFE NELL2 NFATC1 NFIC NFIL3 NFIX NFRKB NGDN NIPBL NKRF NOC3L NOL10 NOL11 NOL6 NOL8 NOLC1 NONO NOP14 NOP2 NOP56 NOP58 NPAT NPM1 NPM3 NR2C1 NR2C2 NRIP1 NSD1 NSRP1 NUCKS1 NUCLEOLIN NUDT16L1 NUDT21 NUMA1 NUP107 NUP133 NUP153 NUP155 NUP160 NUP205 NUP214 NUP50 NUP62 NUP88 NUP93 NUP98 NVL NXF1 OGT ONECUT2 ORC1 ORC2 ORC3 OXNAD1 PABPN1 PAF1 PALB2 PAPOLA PAPOLG PARN PARP1 PATZ1 PAXIP1 PBRM1 PBX2 PBX3 PBXIP1 PC PCBP1 PCBP2 PCCA PCCB PCF11 PCIF1 PCM1 PCMT1 PCNP PDCD11 PDCD4 PDLIM1 PDS5A PDS5B PELP1 PES1 PET117 PFAS PHAX PHB1 PHC2 PHC3 PHF10 PHF12 PHF14 PHF2 PHF20L1 PHF21A PHF23 PHF3 PHF6 PHF8 PHIP PHRF1 PIAS1 PIAS2 PIAS3 PIAS4 PINX1 PKM PLEC PLRG1 PML PMS1 PMS2 PNISR PNKP PNN POGK POGZ POLA1 POLA2 POLD1 POLD3 POLDIP3 POLE POLH POLK POLR1E POLR2A POLR3C POLRMT POM121C POP1 POU2F1 PPA2 PPHLN1 PPIL2 PPIL4 PPP1CA PPP1R10 PPP1R8 PPP2R2A PPWD1 PQBP1 PRCC PRDM15 PRDM2 PRDX3 PRIM2 PRKDC PRP4K PRPF18 PRPF19 PRPF3 PRPF31 PRPF4 PRPF40A PRPF6 PRPF8 PRR12 PRRC2A PRRC2C PRSS1 PRSS3 PSIP1 PSMB3 PSMD8 PSME3 PSME3IP1 PSPC1 PTBP1 PTPN22 PUF60 PUS1 PWP2 QSER1 RAC2 RAD21 RAD50 RAD51AP1 RAD54L2 RAI1 RALY RAN RANBP2 RANBP3 RANBP9 RANGAP1 RAVER1 RB1 RBBP4 RBBP6 RBBP7 RBM10 RBM12 RBM14 RBM15 RBM15B RBM17 RBM19 RBM22 RBM25 RBM26 RBM27 RBM28 RBM33 RBM39 RBM4 RBM41 RBM5 RBM6 RBM7 RBMX RCC1 RCC2 RCOR1 RCOR2 RCOR3 RECQL5 RESF1 REV1 REV3L REXO1 RFC1 RFC4 RFX1 RFX5 RFXAP RIF1 RING1 RLF RMI1 RNASEH2A RNF169 RNF2 RNF20 RNF213 RNF40 RNGTT RNPS1 RPA1 RPL10 RPL11 RPL13 RPL14 RPL15 RPL17 RPL18A RPL21 RPL22 RPL23 RPL24 RPL27A RPL29 RPL3 RPL34 RPL38 RPL4 RPL6 RPL7A RPL8 RPL9 RPN1 RPN2 RPRD2 RPS11 RPS12 RPS14 RPS15A RPS16 RPS2 RPS20 RPS23 RPS26 RPS27L RPS28 RPS3 RPS3A RPS4X RPS6 RPS8 RPS9 RREB1 RRP15 RRP1B RSBN1 RSBN1L RSF1 RSL1D1 RSRC1 RSRC2 RTF1 RTN4 RUNX1 RUNX2 RUVBL1 RUVBL2 SAFB SAFB2 SAMD1 SAMHD1 SAP130 SAP30BP SARNP SART1 SART3 SATB1 SATB2 SBNO1 SCAF1 SCAF11 SCAF4 SCAF8 SCML2 SDAD1 SDHA SDHB SEC61B SENP6 SENP7 SERBP1 SET SETD1A SETD1B SETD2 SETDB2 SETX SF1 SF3A1 SF3A3 SF3B1 SF3B2 SF3B3 SF3B4 SFMBT2 SFPQ SFSWAP SIN3A SIN3B SKI SKIL SLC25A3 SLC25A5 SLC25A6 SLC4A1AP SLC75A1 SLTM SLU7 SLX4 SLX4IP SLX9 SMARCA2 SMARCA4 SMARCA5 SMARCAD1 SMARCAL1 SMARCB1 SMARCC1 SMARCC2 SMARCD2 SMARCE1 SMC1A SMC2 SMC3 SMC4 SMCHD1 SMNDC1 SNRNP200 SNRNP40 SNRNP70 SNRPA1 SNRPC SNRPD3 SNRPE SNW1 SON SP1 SP100 SP2 SPCS2 SPDL1 SPEN SPI1 SPTY2D1 SRBD1 SRCAP SREK1 SRFBP1 SRP14 SRP68 SRP9 SRRM1 SRRM2 SRRT SRSF10 SRSF11 SRSF3 SRSF5 SRSF6 SRSF7 SRSF9 SSB SSR4 SSRP1 STAG1 STAG2 STAT3 STAU2 STK38 STT3A STT3B SUB1 SUCLG1 SUDS3 SUGP1 SUGP2 SUGT1 SUPT16H SUPT5H SUPT6H SURF4 SUZ12 SYF2 SYMPK SYNCRIP TADA3 TAF1 TAF15 TAF2 TAF3 TAF4 TAF6 TAF7 TAF9 TAF9B TAGLN2 TARDBP TASOR TASOR2 TBC1D8 TBL2 TBL3 TCERG1 TCF20 TCF3 TCOF1 TCP1 TDP1 TERF2 TET2 TEX10 TFAP4 TFDP1 TFIP11 TFPT THAP9 THOC2 THOC7 THRAP3 TIMM44 TIMM50 TIPRL TLE1 TLK1 TLK2 TLN1 TMED10 TMED5 TMED9 TMEM33 TMPO TNRC18 TOE1 TONSL TOP1 TOP2A TOP2B TOPBP1 TOR1AIP1 TOX4 TP53BP1 TPR TPX2 TRAP1 TRERF1 TRIM22 TRIM24 TRIM25 TRIM28 TRIM33 TRIM56 TRIP12 TRMT1L TRMT6 TSHZ1 TSHZ3 TSR1 TTC14 TUBA1B TUBB TUFM TXN TXNL1 U2AF1 U2AF2 U2SURP UBA52 UBN1 UBN2 UBTF UHRF1 UHRF2 UIMC1 UNC93B1 UQCRC1 UQCRC2 URB1 USF1 USP10 USP15 USP22 USP34 USP36 USP48 USP7 UTP14A UTP3 UVSSA VARS1 VCPIP1 VDAC2 VDAC3 VEZF1 VIM VIRMA VPS72 VRK1 VRK3 WAC WAPL WBP11 WBP4 WDHD1 WDR18 WDR3 WDR33 WDR36 WDR43 WDR70 WIZ WRN WRNIP1 WT1 WTAP WWOX XAB2 XPC XRCC1 XRCC5 XRCC6 XRN1 XRN2 YEATS2 YJU2 YLPM1 YTHDC1 YY1 YY1AP1 ZBED4 ZBTB1 ZBTB10 ZBTB11 ZBTB12 ZBTB14 ZBTB21 ZBTB26 ZBTB33 ZBTB34 ZBTB35 ZBTB37 ZBTB39 ZBTB4 ZBTB40 ZBTB44 ZBTB7A ZBTB9 ZC3H11A ZC3H13 ZC3H14 ZC3H4 ZC3HAV1 ZC3HC1 ZCCHC8 ZEB2 ZFC3H1 ZFPM1 ZFR ZFX ZHX1 ZHX2 ZHX3 ZKSCAN4 ZMYM1 ZMYM2 ZMYM3 ZMYM4 ZMYM5 ZMYM6 ZMYND8 ZNF12 ZNF121 ZNF143 ZNF146 ZNF148 ZNF174 ZNF184 ZNF195 ZNF207 ZNF217 ZNF24 ZNF280C ZNF280D ZNF281 ZNF292 ZNF318 ZNF326 ZNF362 ZNF384 ZNF451 ZNF512 ZNF512B ZNF516 ZNF518A ZNF532 ZNF574 ZNF592 ZNF609 ZNF618 ZNF629 ZNF638 ZNF644 ZNF646 ZNF652 ZNF687 ZNF746 ZNF770 ZNF780A ZNF830 ZNF865 ZNF92 ZRANB2 ZSCAN26 ZSCAN29 ZZZ3
